Source: Rummagene, which extracts columns of genes from supplementary tables. Genes are given as human symbols even where the study used another organism, and not in the table's order.

Genes (18): MEPE, KLF1, COL4A4, GMPR, PIEZO1, TUBB1, GP1BA, MLH1, TTN, FHIP2A, ASXL1, HBB, CHEK2, KALRN, PKD1, IL33, IQGAP2, COL6A1
Column: 41586_2020_2853_MOESM12_ESM.xlsx-Sheet1-GENE
Caption: Single variant analyses for those with minor allele count >5 for results in Table 3 and Supplementary Table 12

Genes (47): RET, WT1, LDLR, TMEM43, SDHC, MYH7, TGFBR1, TP53, MSH6, TGFBR2, MSH2, TSC1, TNNI3, BRCA1, DSC2, SDHD, KCNQ1, PTEN, LMNA, SCN5A, RYR1, MYH11, MYL3, MLH1, STK11, VHL, TNNT2, FBN1, DSP, PKP2, COL3A1, SMAD3, SDHB, BMPR1A, MYL2, MEN1, KCNH2, ACTA2, APC, BRCA2, TSC2, GLA, PMS2, DSG2, MYBPC3, NF2, MUTYH
Column: 41586_2020_2853_MOESM11_ESM.xlsx-Sheet1-geneName
Caption: ACMG variants passing visual validation observed in UKB 50k exomes

Genes (6): FHIP2A, COL6A1, IQGAP2, PIEZO1, MEPE, GMPR
Column: 41586_2020_Article_2853.nxml--Gene
Caption: in 16,219 autosomal genes with at least 4 carriers of LOF variants and in 1,7**3**  Novel LOF gene burden associationsPIEZO1FAM160B1GeneMEPECOL6A1IQGAP2GMPR

Genes (594): GPC4, STRBP, RPS25, VWC2, NEDD8, FAM229B, IL18, PURG, LSM6, LAMTOR1, FOXF1, HBEGF, UBAP1, KCNJ6, PEA15, PITPNA, CYRIB, VAPB, NPAS4, GMPS, ZMAT1, RLF, ABHD17C, VANGL1, CXXC4, ZNF385D, SOX2, BCL7B, BMPR1A, MSN, NTRK2, PTGER4, RNF4, TRIM8, TAFA1, LHFPL7, TRA2B, TAFA2, RACK1, PIM1, PRPF38A, BCL3, VPS37D, ARL5B, COPZ1, DHRS3, SMIM10, SPIN3, EFCAB10, HBA1, IL13RA2, PFDN6, PURB, YPEL2, TEX46, BARX1, SUPT6H, CSTF2, BMP6, ABCB7, CTDSP2, RASD2, SFPQ, NALF2, ERLN, LHFPL1, SOX3, COX8A, SPCS2, PSMB2, SKIL, HNRNPH2, LMX1A, XPO6, NUDT11, EGR2, FBXO28, EMC6, HMGB2, RGS7BP, SART1, E2F1, ETV3, SLITRK4, TMEM233, TBC1D20, UTP15, NXPH1, CPSF6, SPTSSA, CDKN2C, IGF2BP1, SRSF5, TMEM38A, SERP2, TMEM170B, LENEP, ARPC5L, SPINDOC, RPL27, RTL8A, BHLHE22, C11orf87, NAP1L5, LBX1, HAPSTR1, ATOH1, PDCD10, PRCD, MOSPD2, CARM1, ZC3H18, PHYHIP, FOXJ1, SNRPC, ZIC2, OR4F21, HSBP1, YPEL4, TMEM9B, PSMD14, ZNF296, HCRT, CCR6, HMGA2, MMP14, NDN, TMEM108, PRR7, PTHLH, RPRM, HES5, OLIG3, LSM14A, TNP1, CTDSPL, ATP5MC1, GAS2, S1PR4, LHFPL6, TLR8, NAA50, FRS2, ZNF629, ARF3, EIF4E2, PPP2R2D, PNMA6A, IGFBP5, UBE2A, NR5A1, NCK2, ZNF654, CREBZF, PSMB7, DCAF5, LRTM2, OST4, TMEM35A, COX17, EIF2S3, C1QL4, CBFB, INHBB, CBLN4, RAP2A, TOMM22, RBM8A, RPS27, CHAF1A, NR2E1, GSX1, TUSC2, HDAC4, KCNC1, ACTA2, CELF5, ATP2A2, SMIM17, PCIF1, GRB2, TMSB10, VANGL2, OTC, HMHB1, HOXA2, SUB1, ZC3H12A, PSMA2, CHRM2, CEBPA, PIN4, BMP7, BHLHE40, AKAP14, KLF7, ACKR3, NOG, SH3BGRL, RPRML, RND1, H1-10, TMSB15A, TBL1X, CD40LG, LHX5, TSG101, GID8, LALBA, PGF, TZMP1, USF1, IL7, RPL38, SAFB, SLN, IRF2BP1, PDZD11, VDAC3, TBC1D3I, GNB2, CHMP1A, MEIS2, INHA, NLGN4X, CKB, S100A6, GABRA1, MAPRE3, TAL2, LRFN1, GAST, UHRF1, RTN4RL2, ZNF148, GDI1, RPL21, TNFAIP3, RAB33A, HOXA13, ZNF362, CSK, MAFG, OLIG2, NTF3, HPCAL1, ZXDB, ZNF740, CRB3, VGF, CUL1, PRND, PRICKLE2, GRIN2B, PSMD4, ZBTB46, GATAD2A, TMSB4X, SYT11, TAX1BP3, PPP2R1A, DBP, EIF1, TMUB1, RNF220, RPS17, TASL, NDUFAB1, KIF3C, DCAF12L1, UBE2H, MCTS1, GATA6, UBQLN4, UBE2F, GTPBP4, CTNND2, MAGEA12, SCGB1D2, BCL11B, ANKRD52, ABHD2, C2orf76, ESM1, LSAMP, TNF, SCX, SNRPA1, NGF, MID1IP1, EN2, LPAR4, TWIST2, ZBTB34, HRK, MAGEE1, UBQLN1, RUVBL1, CTLA4, DEFB114, OTX2, GDF11, XAGE2, CLDN3, PTGES3, OTX1, SMIM5, SSBP3, PLPP3, POU3F1, SGTB, SPANXN5, POMP, ZNF32, PKIG, RHOH, SNRK, TBX22, SPDEF, FNDC5, CHIC2, ZFR, SP4, AMER2, STMN2, HEXIM1, USP11, PLAC1, GPRASP2, HMGB1, RBFOX3, SH3GL2, MMGT1, GJC1, RAB9B, FMR1NB, RPL17, MYC, ZMAT4, MT1M, SLITRK1, CPLX2, NUDT21, LYSET, CDK5R1, RPL10, UBTD2, ZBTB2, MCL1, MOB2, COA4, TMEM238, GABRA3, PCBP1, GEMIN8, FAM222A, BMI1, SOX14, TRAM1, MAFF, HNRNPR, PRNP, SOX15, C1QTNF6, CETN2, RPS29, NPTN, BNC1, DTD1, SNRPD2, RAB39B, SMU1, EIF3B, VEGFC, CBX4, PDGFA, BCL11A, MRPL30, PRAC1, CHAMP1, RBM41, AGFG1, SEC22B, ZMYND11, SLC30A1, MSI1, DUSP10, BCL2A1, TIMP2, CCL2, KCNIP4, CLTB, ZBTB35, KRTAP19-2, MACROH2A1, ARF5, TLCD4, ICAM5, CHERP, GAL3ST1, TLX3, NICOL1, SCD, RXRA, MEF2D, LCE1D, SNRPE, LCE3A, DCUN1D3, FANCB, PYGO2, MID2, NAP1L3, NKAIN1, HSD17B10, MAK16, NKX2-3, GAGE2A, ATXN7L2, SFN, TCL1A, KDM3B, PLAG1, ALAS2, NXT1, CDC37, SPCS3, NUTF2, ANKRD34C, EN1, KLF15, RHOXF1, MEX3A, FBXL16, RS1, DDX19A, TMEM213, RND3, UXT, FAM193A, NCDN, NEUROG2, ATXN7L3, EIF3G, SPANXN1, ISL1, STX1B, EIF3D, ZFYVE21, GPR174, TNFRSF1A, TOX4, CRADD, NDUFB11, TRIR, RNF2, H3-3B, FGF17, PITX3, UBE2O, ERAS, GPM6A, B2M, TCEAL8, CD79B, KCNJ10, RNF126, TMEM229B, BARHL2, LPAR1, PRELID3B, TNFRSF21, RDH10, FOXO4, FATE1, PIP4K2B, IRF2BPL, NXPH4, FBXO11, FLNA, IL5, ELF4, ATP6V1B2, NNAT, KCNJ12, CNOT7, AIFM1, GP9, EEF1A2, SOX6, UBE2G1, RPS4X, PPP1R10, UBE2M, TFF3, HPCA, SP9, ZNF275, FOXA1, CBLL1, CCDC126, BUD31, LRRTM2, PJA1, CD52, ZBTB7A, MLLT11, APEX2, ARL8A, IL2, PPP1R9B, ARL17A, NCOA5, ZBTB12, PEX14, F8A1, APPBP2, MAB21L1, TNFSF4, KHDRBS3, FAM163B, ARMCX3, NR2F2, DPY30, ACTG1, PGRMC1, MEOX2, ARX, FGF9, PDE6D, RUNX2, SPINK14, DYNLRB1, MTCP1, VGLL1, HNRNPH1, KRTAP9-7, PIM2, DMRTC1, TBX20, IER5L, SPIN2B, SUGT1, MEGF9, SNCB, UBE2Q1, ABI1, UBE2L3, AVPR2, SOX12, CADM3, RASIP1, UBE2E2, BBLN, GCM1, FLYWCH2, TAF10, TRIM27, HOXB5, RTN4RL1, CHMP2A, KCNA4, SF3A1, LHX2, TMEM178B, RPS19, NR6A1, RPL9, CDKN2D, CSTF1, EMD, TMEM163, RNF144A, KRTAP19-7, RAB3A, NSDHL, TOB2, EIF2S2, SEC62, CDK2AP1, PAX2, TGIF2, GAB1, CXCL3, HAPLN1, YWHAB, PRCC, ELL2, NALF1, SRSF2, ZNF449, GPR4, SYCE2, FBXO32
Column: 41586_2020_2853_MOESM10_ESM.xlsx-in-GeneName
Caption: Results of visual validation of singleton putative loss of function variants

Paper: PMC7759458
